Gene lists read by software from the paper's tables and supplementary files (Rummagene). Names were converted to human gene symbols, whatever the organism studied; row order is not kept.

Genes (31): NOX4, EGFR, PIK3R1, ALOX12, CASP7, NOS3, MAPK14, BCL2, PLA2G1B, TNF, AKT1, CCR4, ALOX5, APP, GLO1, PIK3CG, MMP14, PTGS2, ALOX15, MMP3, MMP9, IL2, CASP6, ESR1, MMP1, MMP2, BRAF, ESR2, MAPKAPK5, IGF1R, PTGS1
Column: main.nxml--Target_Name
Caption: using Cytoscape. In Cytoscape, the betweenness centrality score is determined and exhibited AKT1 ( **Table 3**)  Betweenness centrality score of protein targets in the systemsAKT1EGFRPTGS2MAPK14APPTNFESR1MMP9PLA2G1BMMP2NOS3ESR2IL2

Genes (13): IL2, ESR1, NOS3, PLA2G1B, TNF, MMP2, EGFR, MMP9, PTGS2, APP, MAPK14, ESR2, AKT1
Column: main.nxml--Protein_Name

Paper: PMC10205135
